Gene lists read by software from the paper's tables and supplementary files (Rummagene). Names were converted to human gene symbols, whatever the organism studied; row order is not kept.

Genes (50): DPM3, ATP5MC2, NDUFS5, UQCRB, PFDN5, RACK1, EIF3G, ALKBH7, SLC25A6, COX7C, ATP5F1D, EIF3L, NDUFB11, COXFA4, EEF1A1, NUDT2, EIF3K, PTRHD1, EDF1, TPT1, PARK7, TMEM256, PCBD1, UXT, NOP53, PGLS, APRT, OST4, PEBP1, TRAPPC2L, NAA10, ATP5MG, FAM3B, NDUFB9, SSR2, FXYD3, HINT1, EEF1B2, SNRPD2, NACA, NDUFA11, COMMD6, COPE, DDT, TOMM7, FIS1, C12orf57, NDUFS7, COX4I1, NDUFB10
Column: 41392_2023_1511_MOESM2_ESM.xlsx-E6b_Regulatory_unit_top_genes-Unnamed_142
Caption: to various clusters using well-established sets of marker genes (Fig. 3c and Supplementary Data **1**)  Supplementary Data 1

Genes (48): POGZ, SEC14L1, RALGAPA1, BAZ2B, CREBRF, ATXN2, ODF2L, NIPBL, BAZ1B, ARGLU1, ATXN7L3B, ZBTB44, SETD2, SMARCA5, PUM2, NUFIP2, GOLGB1, ALCAM, VPS13C, PHF3, WNK1, TUT4, SPG11, WWTR1, TTC3, SYNE2, ZMYM4, DDX17, ABCA13, RSRP1, FAM111A, GTF2I, N4BP2L2, PRP4K, STAG2, UBN2, TRIP11, TNRC6B, SETX, MARCKS, UTRN, GCC2, PRRC2B, MATR3, HIPK3, MSI2, SAV1, RANBP2
Column: 41392_2023_1511_MOESM2_ESM.xlsx-E6b_Regulatory_unit_top_genes-Unnamed_143
Caption: to various clusters using well-established sets of marker genes (Fig. 3c and Supplementary Data **1**)  Supplementary Data 1

Genes (34): FBXO8, EEA1, VWA8, HUNK, CFTR, ZNF676, GALNT4, PLAA, H4C11, ZNF479, ZFP41, ZNF737, RRAS2, INTS2, ARHGEF33, PPIL1, CXCL6, TMEM8B, GCFC2, BPIFB2, RIMS1, KHDRBS3, SLC25A24, CNDP1, ZBTB2, AFG1L, C22orf23, WDR97, ITLN1, ZNF681, CCDC171, SYNE3, BRCC3, ZNF431
Column: 41392_2023_1511_MOESM2_ESM.xlsx-E6b_Regulatory_unit_top_genes-Unnamed_144
Caption: to various clusters using well-established sets of marker genes (Fig. 3c and Supplementary Data **1**)  Supplementary Data 1

Genes (50): ST6GAL2, RPS17, HTRA1, EDNRA, LAMP5, SHOX2, ADAM12, GUCY1A1, AEBP1, POSTN, COL6A3, COL1A1, ADAM33, SPON2, COL7A1, PDGFRA, EDIL3, GREM1, NID1, COL5A2, IGLL5, SULF1, COL6A2, ANKH, ADAM22, PCOLCE, FRMD6, CTHRC1, MGP, SFRP2, COL3A1, COL5A1, ELN, PTK7, PLXNC1, PAPPA, GGT5, ADGRB3, SPARC, NNMT, COL6A1, COL1A2, THY1, CDH11, BGN, LUM, MMP3, FKBP10, COL12A1, CLEC11A
Column: 41392_2023_1511_MOESM2_ESM.xlsx-E6b_Regulatory_unit_top_genes-Unnamed_145
Caption: to various clusters using well-established sets of marker genes (Fig. 3c and Supplementary Data **1**)  Supplementary Data 1

Genes (50): UPK1B, CYB5A, ISG20, CD27, SDF2L1, DNAJB9, TUBB2A, HLA-G, PDK1, DHRS9, MZB1, MUC13, HERPUD1, FKBP11, SELENOK, TSPAN1, PSME2, BIK, FKBP2, PSMB9, HTR3A, SDR16C5, WARS1, TNFRSF17, ISG15, EAF2, LMO7, MANF, SSR4, ALPL, MEI1, JCHAIN, TXN, ANXA1, ENAM, SAMD9, SUB1, PLAAT4, SMIM14, COXFA4L3, RABAC1, DERL3, PLAC8, S100A7, CD79A, IGLL5, GNG7, OAS1, SELENOS, IDO1
Column: 41392_2023_1511_MOESM2_ESM.xlsx-E6b_Regulatory_unit_top_genes-Unnamed_146
Caption: to various clusters using well-established sets of marker genes (Fig. 3c and Supplementary Data **1**)  Supplementary Data 1

Genes (51): LSM14A, MICU2, SON, HLA-C, HNRNPC, HNRNPDL, TMBIM6, H3-3A, DNAJB6, PSMD2, HSPA9, EWSR1, HNRNPR, MATR3, ATRX, ANXA2, KIF5B, ANXA7, VAPA, DDX5, TPR, GHITM, HNRNPU, VCP, CCAR1, SRSF5, FUBP1, HNRNPA3, CCDC47, HNRNPH3, XRCC5, PRDX1, HLA-A, HNRNPK, SMARCA5, SNRNP70, SF3B1, MORF4L1, NFE2L2, YWHAE, N4BP2L2, KHDRBS1, BCLAF1, ALDH1A1, HNRNPF, RBM39, RAD21, YBX3, HNRNPA2B1, PSMC6, CCT6A
Column: 41392_2023_1511_MOESM2_ESM.xlsx-E6b_Regulatory_unit_top_genes-Unnamed_147
Caption: to various clusters using well-established sets of marker genes (Fig. 3c and Supplementary Data **1**)  Supplementary Data 1

Genes (50): NRN1, TSPAN7, ENPP2, IGFBP7, DNASE1L3, TMEM100, ICAM2, ITM2A, CTHRC1, IL3RA, ENG, MEOX1, SNCG, ADGRL4, ACKR1, SOX17, HAPLN3, ECSCR, PLVAP, FKBP1A, ANGPT2, CAVIN2, PRCP, GIMAP7, GPR146, GPIHBP1, ERG, CLEC14A, MMRN2, CAV1, CLDN5, GIMAP5, CFI, HYAL2, TFPI, ZNF385D, SPARCL1, CD34, GNG11, VWF, JAM2, MYL12A, SELP, TMEM255B, ID3, CCL23, TSPAN4, TM4SF1, ESAM, ADM5
Column: 41392_2023_1511_MOESM2_ESM.xlsx-E6b_Regulatory_unit_top_genes-Unnamed_148
Caption: to various clusters using well-established sets of marker genes (Fig. 3c and Supplementary Data **1**)  Supplementary Data 1

Genes (48): TNFSF13B, IL27RA, TNFRSF17, RHOF, BATF, PDE4B, GATA2, FSCN1, IL4I1, IL2RG, SLAMF1, CCR6, XCL1, MZB1, CCND2, FKBP11, DERL3, PDK1, TNFRSF25, GNG2, STAT4, IL2RA, SPINK2, SH2D2A, THAP2, GBP1, ITM2C, TNFRSF18, TNFRSF9, SAMSN1, LTB, NFKB1, ICOS, CD80, TNFRSF4, CYTIP, COL4A1, CD5, RHOH, APOL3, IL32, CCL22, RGS1, TRAF1, DUSP2, SOCS1, TNFSF14, CD40LG
Column: 41392_2023_1511_MOESM2_ESM.xlsx-E6b_Regulatory_unit_top_genes-Unnamed_149
Caption: to various clusters using well-established sets of marker genes (Fig. 3c and Supplementary Data **1**)  Supplementary Data 1

Genes (50): DSG3, PGAM1, ADGRF4, S100A3, H3-5, KRT6B, OVOL1, HYCC1, PGM2, SERPINB1, ANKRD22, CYB5R2, PRSS3, SPRR1B, SPRR2D, FGFBP1, SFN, TENT5B, SPRR1A, LYPD3, TMCC3, S100A2, SPRR2A, BICD2, UBE2S, GRPEL2, PHLDA2, SERPINB5, TACSTD2, MALL, RAB38, S100A16, PIM1, ZNF750, HMGA1, GJB3, AKR1B1, NPAP1, S100A14, EGR3, CLDN4, SERPINB2, GPX2, RAP2B, SLC5A7, NDRG1, ERRFI1, HAS3, FOSL1, GRHL3
Column: 41392_2023_1511_MOESM2_ESM.xlsx-E6b_Regulatory_unit_top_genes-Unnamed_150
Caption: to various clusters using well-established sets of marker genes (Fig. 3c and Supplementary Data **1**)  Supplementary Data 1

Genes (50): SPARC, COL12A1, EVPLL, COL3A1, AEBP1, POSTN, MMP3, C14orf132, SULF1, ENPP5, ANKH, COL5A1, NRXN2, CLEC11A, LAMP5, GUCY1A1, CTHRC1, COL1A2, LUM, PTK7, COL1A1, COL6A3, ST6GAL2, RADX, SFRP2, HTRA1, EDNRA, ADAM12, COL7A1, FRMD6, PDGFRA, BGN, NNMT, PAPPA, COL6A1, MGP, GGT5, FKBP10, EDIL3, NID1, SPON2, COL5A2, GAS1, COL6A2, CDH11, GREM1, ELN, THY1, THBS1, PCOLCE
Column: 41392_2023_1511_MOESM2_ESM.xlsx-E6b_Regulatory_unit_top_genes-Unnamed_151
Caption: to various clusters using well-established sets of marker genes (Fig. 3c and Supplementary Data **1**)  Supplementary Data 1

Genes (45): CIRBP, NUP35, ALDH4A1, EEF2, CCNB1, HMGB3, EIF3D, SUN2, C6orf141, PRB4, NPM1, NGEF, PTMA, EIF2A, TSC22D1, NOB1, PRTFDC1, FAS, RBMX, PCDH19, IMPDH2, RBMXL1, GOT1, HNRNPA1, ZNF165, NCAPH, EIF3L, SPRY2, ZSCAN16, EIF3H, CCNB2, EIF4A2, MZB1, KIF20A, HSPA2, SRPX2, LETMD1, RLN2, PABPC1, EIF2S3, BRF2, NOP53, SCLT1, MARVELD1, GPSM2
Column: 41392_2023_1511_MOESM2_ESM.xlsx-E6b_Regulatory_unit_top_genes-Unnamed_152
Caption: to various clusters using well-established sets of marker genes (Fig. 3c and Supplementary Data **1**)  Supplementary Data 1

Genes (30): RAP1GDS1, SETD6, XPR1, STT3A, CCDC142, PDE5A, EXOC3L4, RASAL2, MMP1, KLLN, ZNF200, STRC, WDR37, MMP10, PRPS1L1, TTC36, CYP24A1, GLI3, ZNF135, SMYD3, ALDH16A1, MYLK4, C11orf71, TBC1D12, REEP1, KIFC3, RP2, CASP10, CD226, TRDMT1
Column: 41392_2023_1511_MOESM2_ESM.xlsx-E6b_Regulatory_unit_top_genes-Unnamed_153
Caption: to various clusters using well-established sets of marker genes (Fig. 3c and Supplementary Data **1**)  Supplementary Data 1

Genes (51): KTN1, RAD50, ARHGAP18, CIB1, NRDC, ABCA5, VPS13C, CD164, DNAJA1, GOLGB1, MORF4L1, UTRN, AKAP9, SARAF, SON, DDX24, ERICH3, TMF1, GCC2, MSH3, HSP90AA1, CAST, SF3B1, SMC1A, SUDS3, SYAP1, MORF4L2, CEP290, TPR, TSPAN1, SRI, ETNK1, IK, PRP4K, SYNE2, PLAC8, NIN, NIPBL, TUBGCP2, CALM1, ABCA13, SPART, CDC5L, ATP6V1D, TRIP11, ODF2L, RPP38, TAX1BP1, MUC15, ZNF106, CHST9
Column: 41392_2023_1511_MOESM2_ESM.xlsx-E6b_Regulatory_unit_top_genes-Unnamed_154
Caption: to various clusters using well-established sets of marker genes (Fig. 3c and Supplementary Data **1**)  Supplementary Data 1

Genes (50): ATP5ME, SLIRP, ATP5MF, COX6A1, PSMA7, RBX1, ATP5MC3, COX7B, VPS29, PSMA4, ANXA2, SRP14, ELOB, CLIC1, PSME2, PFDN2, MYL6, POLR2L, TRMT112, SF3B6, UBL5, POMP, UQCR10, PSMB6, PET100, TXN, SAP18, COXFA4, MICOS10, DBI, COX6C, SUB1, ATP5MK, NDUFB2, SERF2, S100A11, COX6B1, PYCARD, LGALS3, SEC61G, TMA7, ATP5PF, COX5B, UQCRQ, UBE2L3, NDUFB1, ATP5MJ, PSMB3, NDUFS5, NEDD8
Column: 41392_2023_1511_MOESM2_ESM.xlsx-E6b_Regulatory_unit_top_genes-Unnamed_155
Caption: to various clusters using well-established sets of marker genes (Fig. 3c and Supplementary Data **1**)  Supplementary Data 1

Genes (43): UBE3D, STIM2, GDAP2, TECPR2, OSBPL10, SECISBP2L, TRAT1, PKP4, BIRC3, TNFRSF11B, CYLD, DYM, CYTIP, APOL6, MTFMT, DLAT, UST, DOP1A, GABRP, ARL15, SEL1L, KIAA0040, APOL2, ZCCHC14, SLAMF6, STEAP4, TAGAP, ZNF197, JMY, TNFAIP8, PANX2, FLNB, ARHGAP17, BTBD2, GPHRB, PDE8A, ZNRF3, ITPRID2, HSPA1L, OTULINL, ERAP2, MPV17L2, TAF5L
Column: 41392_2023_1511_MOESM2_ESM.xlsx-E6b_Regulatory_unit_top_genes-Unnamed_156
Caption: to various clusters using well-established sets of marker genes (Fig. 3c and Supplementary Data **1**)  Supplementary Data 1

Genes (49): HLA-DQA1, RGS1, SPHK1, CYRIA, CD83, DUSP4, CXCR4, AREG, CYTIP, CLEC5A, RUNX3, NR4A3, SLC16A10, HLA-DPA1, BID, INSIG1, CST7, GLA, LIMS1, TIMP1, RGS2, CREM, GPR183, SDS, FNIP2, CDK2, CCR7, TNFRSF1B, RAB20, PDE4B, HLA-DPB1, BTG1, SMOX, NINJ1, SAMSN1, SATB1, GADD45B, PDE4A, MALT1, RFTN1, SERPINB9, RALA, ARL4C, REL, CSF2RA, STX4, MTHFD2, IL7R, AKAP12
Column: 41392_2023_1511_MOESM2_ESM.xlsx-E6b_Regulatory_unit_top_genes-Unnamed_157
Caption: to various clusters using well-established sets of marker genes (Fig. 3c and Supplementary Data **1**)  Supplementary Data 1

Genes (50): SDSL, INSIG1, ARL4C, SAMSN1, OSM, SOCS3, HBEGF, CREM, PLEK, SDS, LIMS1, FNIP2, RALA, TNFRSF1B, GADD45B, HIF1A, ABL2, PDE4B, CXCR4, G0S2, AREG, PLAUR, TTYH2, RGCC, CST7, SLC2A3, GNA13, LAMP3, RAB20, BTG1, NFKB1, IL7R, GPR183, PFKFB3, GK, HLA-DQA1, NR4A3, CSF2RA, FPR3, MTHFD2, IL4I1, PTPRE, RGS1, RGS2, RASSF5, SLC16A10, ZNF331, CD83, REL, INHBA
Column: 41392_2023_1511_MOESM2_ESM.xlsx-E6b_Regulatory_unit_top_genes-Unnamed_158
Caption: to various clusters using well-established sets of marker genes (Fig. 3c and Supplementary Data **1**)  Supplementary Data 1

Genes (50): SLC7A1, TNFAIP3, STATH, EPHA2, IER3, GARNL3, TMED3, IRS2, DUSP4, CD55, IDI1, LRRC26, DUSP5, VEGFA, TMEM238L, RGCC, ZG16B, TSPAN13, TCIM, TRAM1, MAFF, PIP, TENT5A, FUT8, MUC5AC, PTP4A1, ARG2, TOB1, INSIG1, XBP1, NR4A1, CCK, ETS2, SLC25A37, GJC3, LYPD2, EGR1, SDF2L1, MCFD2, NEDD9, AVPI1, CSRNP1, SEC61G, FEM1C, SELENOK, LDLR, SIK1, ATP2A3, NR4A2, DNAJB9
Column: 41392_2023_1511_MOESM2_ESM.xlsx-E6b_Regulatory_unit_top_genes-Unnamed_159
Caption: to various clusters using well-established sets of marker genes (Fig. 3c and Supplementary Data **1**)  Supplementary Data 1

Genes (49): E2F2, SERPINB2, SFN, AP5S1, CLDN4, GFOD2, COA7, PXDN, RHOD, SHCBP1, DSG3, KRT14, PLEKHN1, RNF139, ARL5B, ZBTB47, SACK1G, METRNL, PLAT, CIP2A, EPPK1, TBX18, PAGE5, DHX9, FST, CYB5R2, RELL1, AFG2B, REX1BD, CMSS1, MPRIP, SPRR1B, DDX21, ADAMTS1, SPRR2A, LGALSL, PKP1, S100A14, PITRM1, ZNF593, DENND2C, OTUD6B, S100A2, TGM1, SHOC1, KRT6A, SERPINB5, ANKRD22, KLK10
Column: 41392_2023_1511_MOESM2_ESM.xlsx-E6b_Regulatory_unit_top_genes-Unnamed_160
Caption: to various clusters using well-established sets of marker genes (Fig. 3c and Supplementary Data **1**)  Supplementary Data 1

Genes (41): KRT16, RASGRP4, KRT1, TPSD1, TTYH1, CPA3, TESPA1, ICAM2, ZNF100, GCSAML, CADPS, CNRIP1, KLRG1, CASQ2, CYSLTR1, TAL1, PTPRB, GATA1, CDK15, MAML1, CD22, TPSAB1, ACD, SAMSN1, VWA5A, HPGDS, PLPP1, GATA2, HDC, KIT, TMEM135, IL33R, IL9R, TMEM233, SLC18A2, LTC4S, MS4A2, FAM124B, GRAP2, LRRC2, ST8SIA6
Column: 41392_2023_1511_MOESM2_ESM.xlsx-E6b_Regulatory_unit_top_genes-Unnamed_161
Caption: to various clusters using well-established sets of marker genes (Fig. 3c and Supplementary Data **1**)  Supplementary Data 1

Genes (50): HOMER3, ANXA1, AKR1C1, NCOA7, CUX1, KLF5, MEX3A, ANKRD36, TGIF1, STK17B, MUC20, KYNU, ASCL3, TCIM, VMP1, TUBB2B, CRYM, KDM5B, NREP, SLFN5, TOP1, GRAMD2B, POU2AF3, RPAIN, RNF145, CLDN4, ASS1, GDF15, TACSTD2, MET, ZSCAN31, PRRX2, RASSF6, EHF, POU2F3, CD55, ARRDC3, EPS8, PKIA, SOX4, TRA2A, H3-5, TNFSF10, RALGAPA2, MARCKSL1, MYC, BAZ2B, CHD7, KIT, ZFP36L1
Column: 41392_2023_1511_MOESM2_ESM.xlsx-E6b_Regulatory_unit_top_genes-Unnamed_162
Caption: to various clusters using well-established sets of marker genes (Fig. 3c and Supplementary Data **1**)  Supplementary Data 1

Genes (51): LIMS1, CTSB, CAPZA1, STX7, TNFRSF14, BNIP2, TMSB10, RAP1B, M6PR, SDCBP, ARPC4, TPM4, ATP6V1F, NAMPT, ATP5F1E, TGOLN2, CAP1, MTPN, MOB1A, RNF13, GK, CXCL16, TGM2, DUSP3, GPX1, TPM3, ASAH1, GPR137B, FTH1, FDX1, STX4, GPX4, OAZ1, LITAF, BRI3, TMSB4X, SH3BGRL3, ACTB, ARPC5, NABP1, MGAT1, RAP1A, GNA13, ACTR3, PFN1, NOP10, RAB20, CEBPB, FNDC3B, MFSD1, DRAM1
Column: 41392_2023_1511_MOESM2_ESM.xlsx-E6b_Regulatory_unit_top_genes-Unnamed_163
Caption: to various clusters using well-established sets of marker genes (Fig. 3c and Supplementary Data **1**)  Supplementary Data 1

Genes (50): ZC3HAV1, GBP2, IGFBP3, IRF1, OPTN, TRIM69, ETV7, CIITA, IFIT3, RESF1, LAP3, RTP4, ARAP2, EPSTI1, GBP3, TYMP, HLA-E, IRF9, TRIM31, ICAM1, WARS1, APOL2, APOL6, PSMB9, NFKB2, GBP4, IDO1, NLRC5, APOL1, ISG20, LINS1, NOS2, BATF, TAP1, PMAIP1, PML, PARP9, HLA-A, RNF213, BATF2, SAMD9, NCOA7, ZC3H12A, PARP14, GBP1, TNFSF10, CX3CL1, NFKBIZ, STAT1, BIRC3
Column: 41392_2023_1511_MOESM2_ESM.xlsx-E6b_Regulatory_unit_top_genes-Unnamed_164
Caption: to various clusters using well-established sets of marker genes (Fig. 3c and Supplementary Data **1**)  Supplementary Data 1

Genes (46): PRRG4, PTTG1IP, TMEM54, CELSR2, MMP14, AQP3, ADGRG1, HDGF, TLE5, ACTG1, C6orf132, SDC1, CAST, HSBP1L1, HNRNPL, CTNNA1, ZNF185, CDH1, EEIG1, USP22, TOM1L2, S100A14, GUK1, PPP4R1, DNAJC5, LRP10, SLC6A6, MIDN, ACTN4, TRIM29, MYOF, EPHA2, HRAS, MUC1, NT5C2, CSNK1E, LMTK3, YWHAZ, PPL, SNRNP200, KDM2A, LRRC8A, HDAC7, NIBAN2, TRIP10, CAPN2
Column: 41392_2023_1511_MOESM2_ESM.xlsx-E6b_Regulatory_unit_top_genes-Unnamed_165
Caption: to various clusters using well-established sets of marker genes (Fig. 3c and Supplementary Data **1**)  Supplementary Data 1

Genes (47): DUSP5, KRT80, PPP1R14B, PKP3, SPRR3, NCCRP1, SMIM5, CYSRT1, DUSP14, NBL1, CCNG2, PLIN3, S100A14, A2ML1, PITX1, GCNT3, C6orf132, NIBAN2, CLDN23, TMPRSS11E, SCEL, SPNS2, VEGFA, PRSS27, PSCA, PRSS22, S100A16, GPRC5A, TMPRSS2, MAL, TM4SF1, MXD1, HMGA1, EMP1, WFDC3, HSPB8, TMEM238L, RALA, CLTB, TINCR, RHOD, TRNP1, GAN, ERO1A, PMAIP1, PAX9, NDFIP2
Column: 41392_2023_1511_MOESM2_ESM.xlsx-E6b_Regulatory_unit_top_genes-Unnamed_166
Caption: to various clusters using well-established sets of marker genes (Fig. 3c and Supplementary Data **1**)  Supplementary Data 1

Genes (51): CDH26, CTSC, ANXA1, FDPS, EMP2, IDO1, AADAC, ANXA2, EPCAM, ISG20, UBC, TSPAN8, HSPA5, PON2, FGFBP1, TNFSF10, CD9, ARL1, LAPTM4A, EPHX1, TMEM59, CLDN7, CYP4B1, TSPAN1, SDR16C5, KRT18, PDIA3, IFNGR1, SERPINB1, KLK11, MVP, CD63, MGST1, SERPINB2, TACSTD2, BIK, GSN, MAGED2, SELENBP1, STEAP1, BPIFB2, CXCL1, SLC44A3, CXCL6, HSD17B11, KRT7, UPK1B, MYL12B, CRYM, GSTP1, EPHX4
Column: 41392_2023_1511_MOESM2_ESM.xlsx-E6b_Regulatory_unit_top_genes-Unnamed_167
Caption: to various clusters using well-established sets of marker genes (Fig. 3c and Supplementary Data **1**)  Supplementary Data 1

Genes (48): RNPEPL1, KCNE3, SCARB2, LAMTOR5, SDC2, SGK1, SEC24D, S100A4, FABP5, ACP2, CTSB, CLEC7A, LFNG, PSCA, RAB37, CTSL, MAN1A1, GBA1, HLA-B, HPGD, TRIM7, SEMA3C, GNPNAT1, EPAS1, MUC5AC, EFHD2, IFI27, MDFIC, RHOQ, F2R, BPIFA2, HK2, TTYH3, PLA2G7, LAMP1, MUC1, BRI3, IBTK, B4GALT5, AQP9, IQSEC1, ACTR2, SLC31A1, TMSB10, EMP3, F3, CD36, TAPBP
Column: 41392_2023_1511_MOESM2_ESM.xlsx-E6b_Regulatory_unit_top_genes-Unnamed_168
Caption: to various clusters using well-established sets of marker genes (Fig. 3c and Supplementary Data **1**)  Supplementary Data 1

Genes (51): CFAP65, POU2AF1, LDLRAD1, SPMIP6, CROCC, DCDC2B, CEP126, ERICH3, CIMAP1B, CFAP91, CCDC78, CFAP157, DNAJA4, CFAP276, CYP4B1, NWD1, MORN2, DNAH11, CFAP73, HYDIN, DNAI1, FAM216B, RP1, HMGN3, CDHR3, IFT88, PRDX5, CAPS, DYNLRB2, TMT1A, IRX3, CCDC170, DNAH5, CDHR4, CCDC146, SPAG17, CRACDL, TMEM190, DLEC1, DRC3, CCDC17, PRR29, GPR162, SSBP4, TTLL10, DZIP1L, VWA3B, SPEF2, TMEM212, FHAD1, FYB2
Column: 41392_2023_1511_MOESM2_ESM.xlsx-E6b_Regulatory_unit_top_genes-Unnamed_169
Caption: to various clusters using well-established sets of marker genes (Fig. 3c and Supplementary Data **1**)  Supplementary Data 1

Genes (46): TRIQK, R3HDM2, ZNF708, TAF1D, TRMT13, ROCK1, USP33, ZNF800, CLK4, N4BP2L2, DDX17, EIF4A2, DDX39B, CLCA2, SUMF2, ODF2L, CHD9, ZMYM4, PARP11, TTC14, TIGD4, TXNIP, GPBP1, CWF19L2, JMJD1C, TUT4, ATM, SLF2, RNPC3, ATF2, PHF3, POGZ, PNRC1, ATRX, NSD1, ARGLU1, BICC1, UTRN, RPRML, SYNE2, TRA2A, TRIM4, POLK, RSRP1, RO60, PHYKPL
Column: 41392_2023_1511_MOESM2_ESM.xlsx-E6b_Regulatory_unit_top_genes-Unnamed_170
Caption: to various clusters using well-established sets of marker genes (Fig. 3c and Supplementary Data **1**)  Supplementary Data 1

Genes (50): DPP7, ELOB, TREM2, ALOX5AP, CAPG, GCA, TSPO, MYDGF, GRN, HLA-C, HLA-B, ACTB, CST3, CYBA, BHLHE41, NENF, GSTO1, MARCO, POLR2L, VSIG4, B2M, REX1BD, GLIPR2, ATP6AP1, ANXA5, MSLN, SDF2L1, LRPAP1, C1QA, HLA-DRB1, CD63, STXBP2, ARHGDIB, FUOM, LGALS3, ASAH1, RNASET2, MNDA, CTSD, CYBB, C2, PTPN6, SERPINA1, LTA4H, MCEMP1, HEXB, RETN, GPCPD1, FBP1, ATP6V0D1
Column: 41392_2023_1511_MOESM2_ESM.xlsx-E6b_Regulatory_unit_top_genes-Unnamed_171
Caption: to various clusters using well-established sets of marker genes (Fig. 3c and Supplementary Data **1**)  Supplementary Data 1

Genes (46): G0S2, CYRIA, RPRML, CST7, ZNF331, RALA, PHACTR1, DUSP2, CHST1, FYN, IL2RG, LGALS2, GK, CCR7, LY9, PMP22, GABPB1, KRT27, PDE4B, CXCR4, RGS2, C11orf52, HLA-DQA1, ADGRE2, IGLON5, CTSH, BOLA2B, EOLA1, RAB42, VGLL3, CACNA2D3, BCL7B, RGS1, MOGAT1, CREM, F13A1, GPR183, MAMDC2, SLC7A5, SDS, POLR3D, TAGAP, INSIG1, MCOLN3, NR4A3, GPR137B
Column: 41392_2023_1511_MOESM2_ESM.xlsx-E6b_Regulatory_unit_top_genes-Unnamed_172
Caption: to various clusters using well-established sets of marker genes (Fig. 3c and Supplementary Data **1**)  Supplementary Data 1

Genes (38): ZNF667, HECW1, KPNA5, CFI, GIPC2, ZNF737, BMPR2, ACTN2, FAM171B, GIGYF1, AIPL1, SERPINA5, ZNF681, MX1, JAM3, TP53, SYDE1, TCEAL1, SGTB, ZNF208, TGFBI, ZNF385D, ZNF479, CYSLTR1, PI16, UPK1B, MRM3, ABCA10, ISG15, LAMC1, CD96, CEP68, MT1A, GAREM2, ABCA8, GIMAP6, C20orf204, ZNF676
Column: 41392_2023_1511_MOESM2_ESM.xlsx-E6b_Regulatory_unit_top_genes-Unnamed_173
Caption: to various clusters using well-established sets of marker genes (Fig. 3c and Supplementary Data **1**)  Supplementary Data 1

Genes (48): ZFP36L1, FAM107A, NR1D2, ZNF280D, SORD, MECOM, NFIX, NKTR, EEF2, TNS1, DDIT4, EEF1A1, SLC25A23, GLUL, PBX1, TPT1, NR2F2, NFATC3, RPSA2, RHOBTB3, LPP, MRTFB, VGLL4, TNFSF10, DHCR24, NFIC, KMT2E, NFIA, LMO4, TSHZ2, RAB5B, FOXN3, CCNI, NFIB, EPAS1, PABPC1, BTG1, EXPH5, ADAM28, NET1, EHF, PNISR, PATZ1, KLF5, CEBPD, PRSS23, STEAP2, CHL1
Column: 41392_2023_1511_MOESM2_ESM.xlsx-E6b_Regulatory_unit_top_genes-Unnamed_174
Caption: to various clusters using well-established sets of marker genes (Fig. 3c and Supplementary Data **1**)  Supplementary Data 1

Genes (47): ALKAL1, HEPACAM2, HMX2, RGS13, SH2D6, SOD3, TPM1, BCHE, FXYD6, DUSP2, PSTPIP2, SEC23IP, CTRB2, CCDC3, ELOVL4, ANXA4, PBXIP1, ESPN, AVIL, ADH6, B3GALT2, RGL4, TNFRSF25, HCK, UBASH3A, USP49, GRK5, ACTG2, HTR3E, TMEM182, AADACL2, MYL9, BMX, TAS1R3, IL17RB, PTGS1, IRAG2, USH1C, PIK3CG, AK4, CWH43, IL10, PLCG2, POU2AF2, ITPRID1, CNN1, FAT3
Column: 41392_2023_1511_MOESM2_ESM.xlsx-E6b_Regulatory_unit_top_genes-Unnamed_175
Caption: to various clusters using well-established sets of marker genes (Fig. 3c and Supplementary Data **1**)  Supplementary Data 1

Genes (46): TPSD1, SLC18A2, CAMK1, NTRK1, GPR35, GATA1, MAOB, ADRB2, SLC45A3, TMEM233, SAMSN1, PTPN7, TESPA1, EXD3, ITGA2B, RAC2, MS4A2, SVOPL, KCNMB1, SIGLEC6, TPSG1, CPA3, RHEX, KCNH2, KRT1, ARHGEF6, CDK15, KLRG1, GMPR, SCUBE1, GRAP2, ACSL4, P2RY14, GPR34, HDC, VWA5A, HPGD, SCN2A, AMHR2, HPGDS, KIT, SLC4A2, GATA2, LTC4S, TPSAB1, LAT
Column: 41392_2023_1511_MOESM2_ESM.xlsx-E6b_Regulatory_unit_top_genes-Unnamed_176
Caption: to various clusters using well-established sets of marker genes (Fig. 3c and Supplementary Data **1**)  Supplementary Data 1

Genes (45): LARS1, CENPC, CCND1, DHX29, KHDRBS3, PRRG1, TRIP11, DDX39B, EHF, CYP4X1, SYNE2, RNPC3, SRGAP3, RFC1, DSP, CXCL6, PTPRZ1, AKR1C1, CDNF, SRRM1, SOX4, SIX1, GOLGB1, TLR5, SLC4A4, RIMS1, CRCP, NUCLEOLIN, PHF3, RSRP1, MCPH1, ZNF90, WIPI1, C3, HOOK2, PIK3R1, CXCL17, ARGLU1, FOLR1, BAZ2B, LUC7L3, SRSF10, RHOBTB3, PRRC2C, SON
Column: 41392_2023_1511_MOESM2_ESM.xlsx-E6b_Regulatory_unit_top_genes-Unnamed_177
Caption: to various clusters using well-established sets of marker genes (Fig. 3c and Supplementary Data **1**)  Supplementary Data 1

Genes (47): FOLR1, FAT2, RGS13, TF, SLC4A11, BARX2, CGREF1, NKX3-1, MUC5B, CCL28, DDIT4L, PYCR1, CBR3, GOLM1, CLU, MAP3K21, GLYATL2, ANXA3, GJC3, CLEC2B, FOXC1, NFIB, MANSC1, GMDS, LCOR, AZGP1, LRRC26, BLM, BPIFB2, FCGBP, CD6, TTYH1, PRB2, ZNF836, DMRTA1, PPP1R1B, SLC12A2, FIGN, GATM, MIA, RASD1, SOX9, NOXO1, ZNF699, FGGY, SORBS2, SMIM1
Column: 41392_2023_1511_MOESM2_ESM.xlsx-E6b_Regulatory_unit_top_genes-Unnamed_178
Caption: to various clusters using well-established sets of marker genes (Fig. 3c and Supplementary Data **1**)  Supplementary Data 1

Genes (50): PTGDR, COL6A3, ELFN1, SCARF2, DDR2, RND3, POSTN, ZNF48, PDGFRB, SLC39A14, MMP3, IER3, PLAU, CHN1, CD3G, DLL1, MMP1, VEPH1, RHOB, PRB1, AEBP1, SERPINH1, PTPRN, PTK7, B3GNT9, EVA1A, ZNF346, COL6A1, COL1A1, CA10, ABL1, MLLT11, FSTL3, TNFAIP6, TNC, FGFR1, G0S2, MEX3A, GGT5, MSI1, C14orf39, VASN, TMEM132A, TMEM65, OLFM2, DYRK3, ADAMTS1, BGN, COL5A2, COL6A2
Column: 41392_2023_1511_MOESM2_ESM.xlsx-E6b_Regulatory_unit_top_genes-Unnamed_179
Caption: to various clusters using well-established sets of marker genes (Fig. 3c and Supplementary Data **1**)  Supplementary Data 1

Genes (46): KLRG1, AIF1L, DUSP2, SLAMF6, CTSW, GSC, TMEM267, CYP2A6, PRF1, PPP1R18, PTPRCAP, CX3CR1, LAX1, CST7, SOX13, GZMM, GZMH, CYTH4, FGD6, TRAF1, RASGRP1, GZMA, LCK, FASLG, TRAF3IP3, TBX21, PTPN7, SAMD3, TXK, APOBEC3G, CSF2, CD247, NKG7, CD244, BATF, MS4A1, XCL2, XCL1, KLRD1, PYHIN1, FGFBP2, LIMD2, HYKK, LAT, SH2D1A, GNLY
Column: 41392_2023_1511_MOESM2_ESM.xlsx-E6b_Regulatory_unit_top_genes-Unnamed_180
Caption: to various clusters using well-established sets of marker genes (Fig. 3c and Supplementary Data **1**)  Supplementary Data 1

Genes (47): TMPRSS11D, MYEOV, DUSP14, AIF1L, ATF3, ARF6, SCEL, RALA, ARL4C, EIF4A3, TSPAN6, FAM25A, ARID5B, CLIC3, TINCR, A2ML1, NCCRP1, VSIR, SPRR3, PRSS27, GCNT3, AVPI1, CITED2, HSPB8, PMAIP1, ANXA9, UBE2D1, YPEL5, FOSL1, LPIN1, EMP1, SPNS2, KRT13, UPK3B, TMPRSS11B, MAL, IL1RN, P3H2, CYSRT1, S100A10, PHLDA1, CAMK2N1, MUC21, ECM1, H1-2, LRATD2, KRT80
Column: 41392_2023_1511_MOESM2_ESM.xlsx-E6b_Regulatory_unit_top_genes-Unnamed_181
Caption: to various clusters using well-established sets of marker genes (Fig. 3c and Supplementary Data **1**)  Supplementary Data 1

Genes (47): CCN1, POSTN, CLDN23, HSPB8, AIF1L, MYH10, NCCRP1, CCN2, TMPRSS11A, DST, RALA, SAMD9, CST6, PPP1R3C, SCEL, ECM1, DUSP4, CRNN, PLIN3, DUSP14, TMPRSS11B, UPK3B, CALD1, CITED2, MUC21, EMP1, CAMK2N1, PLAT, SPOCK3, PRSS27, KRT80, CHAC1, FILIP1L, OGN, ITGA8, A2ML1, TSC22D1, LY6K, PMAIP1, TINCR, CYSRT1, ARID5B, MAL, ANXA9, KRT13, MYEOV, SPRR3
Column: 41392_2023_1511_MOESM2_ESM.xlsx-E6b_Regulatory_unit_top_genes-Unnamed_182
Caption: to various clusters using well-established sets of marker genes (Fig. 3c and Supplementary Data **1**)  Supplementary Data 1

Genes (48): NBPF1, EZH2, CCDC74A, E2F7, CALM3, G2E3, CCNO, USP13, CEP135, PSIP1, CEP41, PCM1, CCDC14, ERI2, BTG3, CEP350, CDC20B, PLK4, STIL, TSPAN2, HES6, TMEM106C, PTGES3, ANKRD54, NEK2, PLCE1, TCF7, ACTR6, MYB, CEP78, REV3L, CEP128, AP2B1, REPIN1, NEURL1B, POGLUT3, ANLN, PITPNM1, FOXN4, NOP56, MAZ, NDUFAF3, HELLS, CEP120, CEP152, AGO2, RANBP9, KIF24
Column: 41392_2023_1511_MOESM2_ESM.xlsx-E6b_Regulatory_unit_top_genes-Unnamed_183
Caption: to various clusters using well-established sets of marker genes (Fig. 3c and Supplementary Data **1**)  Supplementary Data 1

Genes (47): ORAI2, CCDC28A, DNAL1, DIAPH2, F11R, ADH7, PALLD, TMEM231, CES2, AP2B1, SAMHD1, KIF3B, ZNF664, ZMAT3, COL9A2, ADGRA3, CDKN1A, TXNRD1, PAQR8, RRAD, NBPF1, TTLL5, MDM2, EVI5, NCS1, ANKRD28, GFM2, RSPH3, TPGS2, RPH3AL, TBC1D8, MED31, TAGLN2, RRP12, SLC2A1, CAMSAP1, LPGAT1, HMGCS1, MFSD2A, YWHAE, STIL, IDS, POMT2, EOGT, MAPK8IP1, CDKN2A, KDM3A
Column: 41392_2023_1511_MOESM2_ESM.xlsx-E6b_Regulatory_unit_top_genes-Unnamed_184
Caption: to various clusters using well-established sets of marker genes (Fig. 3c and Supplementary Data **1**)  Supplementary Data 1

Genes (42): ARHGEF40, LPO, NPIPA1, CXCL13, CBX7, TMEM65, SLC35E4, CD300E, CA6, BEX2, G0S2, CRISP2, OLIG1, LDLRAD3, NINL, ADGRL2, NMUR1, ATG7, POMT1, SZT2, DUSP6, CD109, ADARB2, FRZB, RTN1, CHDH, OTOA, TESC, CCL2, FICD, S100A12, CAPN12, FCHO1, KHK, PTCH2, TMEM210, EIF2B3, PAIP2B, CACNB4, LILRA2, STATH, NCALD
Column: 41392_2023_1511_MOESM2_ESM.xlsx-E6b_Regulatory_unit_top_genes-Unnamed_185
Caption: to various clusters using well-established sets of marker genes (Fig. 3c and Supplementary Data **1**)  Supplementary Data 1

Genes (50): H2AJ, COX6A1, UBXN4, SURF2, DSTN, TJP3, SCAND1, COPE, GADD45GIP1, LGALS3, SAP18, NDUFB7, FXYD3, NDUFB10, CHMP2A, HINT2, SF3B5, AAMDC, NDUFS8, PSMB1, S100A6, CD2BP2, MICOS13, NDUFS6, NDUFS5, COX6B1, SRA1, MPC2, NDUFV2, CHCHD2, AURKAIP1, PEX39, UBE2L3, NDUFB4, FIS1, SON, NDUFC2, ROMO1, UBL5, NDUFA1, ELOB, TRAPPC2L, RER1, UQCRQ, PRDX6, EMC6, GTF2H5, COX5B, IDH2, CIB1
Column: 41392_2023_1511_MOESM2_ESM.xlsx-E6b_Regulatory_unit_top_genes-Unnamed_186
Caption: to various clusters using well-established sets of marker genes (Fig. 3c and Supplementary Data **1**)  Supplementary Data 1

Genes (51): SRI, OSCP1, MAP9, NME5, AGR3, FAM81B, DYNLT4, NUDC, CFAP298, CKB, TCTN1, TUBB4B, CFAP276, CFAP300, ATP5IF1, DYNLT2B, AK1, RUVBL2, PRDX5, AKAP14, MORN5, CAPS, SSB, DPCD, CFAP53, CETN2, SPA17, TUBA1A, ARL3, WDR54, CIBAR2, UBB, IFT57, DYNLL1, DYNLRB2, RSPH1, IGFBP2, CAPSL, NUCB2, RSPH9, HSP90AA1, RPA3, TSPAN19, IK, IFT25, UFC1, CIMAP3, SNTN, RUVBL1, MLF1, NME7
Column: 41392_2023_1511_MOESM2_ESM.xlsx-E6b_Regulatory_unit_top_genes-Unnamed_187
Caption: to various clusters using well-established sets of marker genes (Fig. 3c and Supplementary Data **1**)  Supplementary Data 1

Genes (47): FCGBP, RMDN2, KLK10, GPAM, PARD3B, CYP51A1, HSPA14, SLC34A2, NTHL1, ARAP3, SH3PXD2B, C3, SLC4A4, FDPS, HSPA1A, ZNF174, SLC26A4, CEACAM6, INSR, SLC5A1, LRRC32, B3GLCT, PFKP, AKR1C1, GCH1, DUS2, GRAMD2B, PCMTD2, SDR16C5, CXCL6, NCOA7, MYO1B, SAA1, SLC25A17, IL1R1, MET, SAA2, ZNF227, CCL20, KSR1, FBXO46, PRRX2, PRSS22, CCDC32, KCNK1, PGLYRP4, SOX4
Column: 41392_2023_1511_MOESM2_ESM.xlsx-E6b_Regulatory_unit_top_genes-Unnamed_188
Caption: to various clusters using well-established sets of marker genes (Fig. 3c and Supplementary Data **1**)  Supplementary Data 1

Genes (50): DHRS7, HLA-A, LXN, KRTCAP3, TMEM179B, SIL1, UBC, ATP1A1, RARRES1, CXCL17, MYL12B, GUSB, EMC7, GLYATL2, NDUFC2, TECR, PDLIM1, CLU, C3, TMEM205, SPINT2, DPP7, REEP5, TAPBPL, EMC3, BCAP31, RPN2, TMEM59, CST3, RABAC1, ATP6V1B1, LRPAP1, YIPF3, ITM2B, STEAP1, KRT7, LGALS3, YIF1A, DDRGK1, PLPP2, TMCO1, CD63, PPIB, HLA-C, TEX264, SLCO2A1, SVOPL, KRT18, MIA, GSTK1
Column: 41392_2023_1511_MOESM2_ESM.xlsx-E6b_Regulatory_unit_top_genes-Unnamed_189
Caption: to various clusters using well-established sets of marker genes (Fig. 3c and Supplementary Data **1**)  Supplementary Data 1

Genes (47): SEC11C, SLC31A2, ENTPD6, KANSL2, SLC25A37, DLX5, FXYD3, ADIRF, C6orf58, DMBT1, PPP1R1B, CA2, PRSS1, FSCN1, HTN3, CBR3, STATH, ZXDB, ANO1, ZG16B, EVA1A, PDGFRB, COX7A1, BARX2, ODAM, ARMCX2, GJC3, TMEM59, BMP4, DYNC1I1, TCN1, MEIS2, MEST, DMRTA1, FOLH1, PEBP1, CLDN10, EIF4EBP1, FGF12, LRRC26, KCNN4, ASB7, CHRM1, PIP, RGMB, S100A1, RGS5
Column: 41392_2023_1511_MOESM2_ESM.xlsx-E6b_Regulatory_unit_top_genes-Unnamed_190
Caption: to various clusters using well-established sets of marker genes (Fig. 3c and Supplementary Data **1**)  Supplementary Data 1

Genes (50): PHACTR3, HOXB5, PCSK1N, CHGB, JAKMIP1, QPCT, MAOB, ESPL1, NCAM1, IGFBP5, CELF4, PHGR1, CNTNAP2, CAMK2N1, ZACN, CACNA1A, TAGLN3, GRP, PYGM, UCHL1, TMEM176A, SYP, TUBB2B, KCND3, LY6H, IGSF8, SCG5, CPE, INSM1, PROX1, CDKN2C, SERGEF, TMEM176B, FOXA2, ELAVL4, VGF, DPYSL3, SCGN, SUCNR1, SCG3, ASCL1, HEPACAM2, SCN3A, SCG2, BEX1, NICOL1, BEX2, SEC11C, SPOCK1, CRMP1
Column: 41392_2023_1511_MOESM2_ESM.xlsx-E6b_Regulatory_unit_top_genes-Unnamed_191
Caption: to various clusters using well-established sets of marker genes (Fig. 3c and Supplementary Data **1**)  Supplementary Data 1

Paper: PMC10256976 (part 4 of 42)
